Paper: PMC7315273
Gene lists read by software from the paper's tables and supplementary files (Rummagene). Names were converted to human gene symbols, whatever the organism studied; row order is not kept.

Column: ECAM2020-5091671.nxml--Index
Caption: evaluation of each therapeutic level (Table 3) was determined and the curative effect level (**Table 4**)  Index levels at each time point of 15 patientsK1K2K3K4K5K6K7K8K9K10
Genes (7): KRT5, KRT4, KRT10, KRT1, KRT7, KRT9, KRT3
